Source: Rummagene, which extracts columns of genes from supplementary tables. Genes are given as human symbols even where the study used another organism, and not in the table's order.

Genes (9): A2M, APOL1, CP, F2, HP, SAA1, SERPINC1, TF, TTR
Column: main.nxml--Aliases

Paper: PMC6354131
